Paper: PMC7717147
Source: Rummagene, which extracts columns of genes from supplementary tables. Genes are given as human symbols even where the study used another organism, and not in the table's order.

Column: bbaa300.nxml--Symbol
Genes (7): ADA CD36 FCER2 IL16 NPTX1 SERPINE1 UCHL1
